Paper: PMC11316012
Source: Rummagene, which extracts columns of genes from supplementary tables. Genes are given as human symbols even where the study used another organism, and not in the table's order.

Column: CAM4-13-e70102-s009.docx-0-ASXL1
Genes (6): CEBPA CSF3R EZH2 KMT2A NRAS TP53

Column: CAM4-13-e70102-s009.docx-0-CBL
Genes (7): FLT3 IDH1 NF1 PDGFRA SF3B1 SH2B3 U2AF1

Column: CAM4-13-e70102-s009.docx-0-DNMT3A
Genes (7): IDH2 KIT KRAS PHF6 SRSF2 STAG2 ZRSR2

Column: CAM4-13-e70102-s009.docx-0-CALR
Genes (6): BCORL1 MPL NPM1 RUNX1 TET2 WT1

Column: CAM4-13-e70102-s009.docx-0-ETV6
Genes (6): BCOR GATA2 JAK2 PIGA SETBP1 STAT3
